Paper: PMC13765829
Gene lists read by software from the paper's tables and supplementary files (Rummagene). Names were converted to human gene symbols, whatever the organism studied; row order is not kept.

Column: v1.xml-Table_4-Class
Genes (5): CP, CTSG, MB, MCAT, RGN
